Paper: PMC6433901
Gene lists read by software from the paper's tables and supplementary files (Rummagene). Names were converted to human gene symbols, whatever the organism studied; row order is not kept.

Column: 42003_2019_355_MOESM3_ESM.xlsx-Sheet1-Unnamed_2
Caption: this study are found within the paper or in supplementary information and supplementary data **1**  Supplementary Data 1
Genes (66): NEFM, PRKCA, SLC7A8, CTBP2, TUBB3, ATP2C1, SDC2, PITPNA, OPN1SW, SLC39A6, EGFR, CLDN19, DCT, DMD, ARMC9, PCDHGB2, PVALB, SHH, TTR, SERPINF1, DLG4, SLC16A4, PAX6, SLC10A7, PROX1, VDAC1, RBP1, TYR, ADAM9, PCDHGB6, GNAT2, POU4F2, LHX2, MITF, SIX3, ELAVL4, PRPH2, LRP2, RAX, VEGFA, SLC6A9, PCDHGB4, RCVRN, MET, PCDHA12, BSN, SLC4A2, GRIA4, GPR143, PCDHB15, CALB2, SFRP5, BEST1, RPE65, FRZB, THRB, MYRIP, PMEL, POU4F1, GNAT1, OTX2, SLC38A11, CTNNB1, CRX, ITM2B, MMP2
